Paper: PMC4142398
Gene lists read by software from the paper's tables and supplementary files (Rummagene). Names were converted to human gene symbols, whatever the organism studied; row order is not kept.

Column: mmc1.docx-0-Gene
Genes (15): RELB, SATB1, SPIB, ICOSLG, IL12B, TWSG1, IRF4, KIT, FAS, CBFA2T3, SOX4, JAK2, NFKB2, TNFRSF11A, SWAP70

Column: mmc1.docx-1-Gene
Genes (26): PDCD1LG2, IL2RA, ADM, CBLB, ICOSLG, IL12B, TNFRSF4, SMAD1, KIT, MECP2, IL6ST, TRIM24, MARCKSL1, TCF7, ALDH1A2, CDKN2B, RUNX3, JAK2, CD40, CDKN1A, PMAIP1, CTNNA1, CD80, TES, CLU, PRKCA
